Source: Rummagene, which extracts columns of genes from supplementary tables. Genes are given as human symbols even where the study used another organism, and not in the table's order.

Genes (40): ATP2A1 ATP2A2 ATP2A3 ATP2B1 ATP2B2 CACNA1C CACNA1D CACNA1H CACNA2D1 CACNA2D2 CACNB2 CALM1 CALM2 CAMK2A CAMK2B CAMK2D CAMK2N1 CAMK2N2 CASQ2 FKBP10 FKBP11 FKBP14 FKBP1B FKBP2 FKBP3 FKBP5 FKBP9 HACE1 HAX1 HCN2 ITPR2 PLN RYR2 RYR3 SLC8A1 SLC8A2 SLC8B1 SLC9A9 STK11IP TRPC3
Column: v1.xml-Table_1-Gene_Symbol

Genes (17): GJA1 GJA5 HCN2 KCNC4 KCNH7 KCNIP3 KCNJ12 KCNJ3 KCNJ4 KCNK13 KCNMB4 KCNQ1 KCNQ2 KCTD18 KCTD3 KCTD5 KCTD9
Column: v1.xml-Table_2-Gene_Symbol

Paper: PMC11522946
